Gene lists read by software from the paper's tables and supplementary files (Rummagene). Names were converted to human gene symbols, whatever the organism studied; row order is not kept.

Genes (239): RPL7, RPL31, TNNC2, AZGP1, KRTAP11-1, RPL5, TGM1, YWHAQ, CLTC, TPM2, EFCAB6, SERBP1, SLAMF1, SDHA, TPP2, RPL36, USP31, RPS2, DDX17, RBMXL1, PKM, SMARCA1, DDX39B, RPL24, DDX5, SRP9, PPIA, CORO1A, MCM5, PISD, RPS23, ANP32B, GOPC, ACLY, ARHGDIB, CAT, PABPC1, PHB1, CCT7, CFL1, RPL32, RNF41, H2AJ, HSP90B1, HMGB2, KRTAP4-7, LANCL1, RPL21, RPL4, NCAPH, ANKHD1, YWHAG, RBBP7, EIF3I, HNRNPH3, VDAC1, NACA, KRT3, MYH9, EIF3B, CLNS1A, KRT35, LDHB, MAT2A, TPM4, VDAC2, RPL17, EEF2, RACK1, PGAM1, HSPE1, RPS21, PRPF8, CA3, RPL7A, TF, ACTA1, KRTAP2-1, KRT83, JUP, KHSRP, NHERF2, HNRNPD, PAICS, RPSA, PRDX6, MYL3, HNRNPC, CKB, KRT36, RPL14, RPS8, LRRC15, ATP5F1A, H2AC6, TXNDC17, H3C14, HNRNPH1, CARS1, RNH1, SNX27, PIP, SERPINA1, KRT80, PTPN3, NAP1L1, SLC25A3, HSP90AB1, CCT8, HSP90AA1, EFHD2, C1QBP, ALDOC, RPS19, DUSP23, HNRNPM, RPS4X, GMPS, PARP1, CCT3, KRT38, LCP1, VCP, VAT1, RPL11, SAR1A, TMSB4X, RPL6, CCT4, ERH, KRT85, PFN1, GANAB, PPP2CA, CD46, BAZ2B, HSPH1, PTMA, LGALS7, PSMA6, RPS25, GGCT, PRDX4, HSPA5, YWHAB, PA2G4, PRDX1, RPL23A, HNRNPU, XRCC5, KRT81, NOTCH2, RPL22, ERO1B, TUBA1C, EEF1D, HNRNPA3, DUS3L, PPP2R2A, PHB2, RPS14, PDCD4, RPL13, PGK1, HSD17B10, SLC25A5, PDIA2, TUBB, KRT13, HNRNPA2B1, RPS3, KIAA0232, SOD1, KRT33B, MDH2, NAE1, RPL35, HMGB1, MYL6, RPL12, DDN, MYL2, PCNA, GART, KRT75, HSPD1, GAPDH, KRT33A, PUF60, EIF5A, ANKRD11, MDH1, NME1, SFPQ, PPP2R1A, RBM33, PPA1, HSPA1B, CCT2, RPL18, MYL1, LDHA, MYL11, DSG1, RPS13, RPS15A, RPL30, TUBA1A, EIF4B, TPI1, STIP1, NPM1, DHX15, DDX1, RAB21, HNRNPA1, PTGES3, KHDRBS1, KRT82, PHGDH, PCBP2, FOLH1, RPL38, CDC42BPB, SEPTIN9, YWHAZ, SNX1, YWHAE, HNRNPL, CCDC87, TRAP1, ANP32E, ACTBL2, HNRNPF, PLOD2, CKM, ARF1, NUDC, LANCL2
Column: mmc2.xlsx-Sheet1-Supplemental_Table_S2_Proteomic_profile_of_the_C-terminal_cytosolic_tail_of_CD46_interacting_proteins
Caption: 3A. A compilation of the CYT1 domain- and CYT2 domain-associated proteomes is given in **Table S2**  Table S2. Proteomic profile of the C-terminal cytosolic tail of CD46-interacting proteins

Genes (153): EIF5A, LANCL1, PCNA, RPL32, SLC25A3, ANP32B, RPS8, PGAM1, RAB21, DDN, MDH2, PHB2, PKM, CCT4, PRPF8, H2AC6, PFN1, TMSB4X, EEF1D, HSP90AA1, RPS3, CKB, SMARCA1, C1QBP, HSP90AB1, HMGB2, SLC25A5, H3C14, TPP2, RPL18, RPL7A, RPS21, HNRNPC, RPL35, RPS25, VDAC2, ARF1, RPL38, RBMXL1, PTMA, NPM1, RPL17, PSMA6, HSPE1, EFHD2, USP31, RPS23, NOTCH2, EFCAB6, CLTC, RBBP7, NAP1L1, HSPD1, PPIA, H2AJ, SERPINA1, CCT3, RPL31, RPL22, NACA, KHSRP, LDHA, HNRNPL, JUP, HSPA5, AZGP1, NCAPH, YWHAQ, HMGB1, HNRNPA2B1, SOD1, ACTBL2, RPSA, ANP32E, VDAC1, RNF41, HNRNPA3, PPA1, SFPQ, STIP1, RPS4X, LDHB, GAPDH, PRDX6, CFL1, TPI1, PCBP2, XRCC5, RPL11, HNRNPU, RPL6, RPS13, PTGES3, CAT, PGK1, RPL24, SEPTIN9, CARS1, RPS14, ARHGDIB, PRDX1, RPL21, CDC42BPB, RPL36, PAICS, RPL12, TXNDC17, CORO1A, ERH, HSP90B1, LCP1, RPS19, RPS15A, HNRNPM, TF, RPL7, MDH1, PA2G4, CLNS1A, HNRNPH1, PABPC1, KIAA0232, CCT2, RPL5, TUBB, SRP9, VAT1, RPL13, PRDX4, RNH1, NME1, MYL6, ANKHD1, HSPA1B, MYH9, PHGDH, SAR1A, EEF2, RPL30, EIF3I, TUBA1C, DDX39B, RPS2, ANKRD11, PHB1, RPL4, RPL14, YWHAB, CCT8, HSD17B10, TUBA1A, PDIA2, RPL23A
Column: mmc4.xlsx-Dataset_CYT2-Name_of_dataset_CYT2; mmc4.xlsx-Dataset_CYT2-Unnamed_3
Caption: glycolysis, translation regulation, cytoskeleton organization, and nucleic acid metabolism (Figure 3B; Tables S3 and **S4**)  Table S4. Function groups of the proteins identified as CYT2 domain partners

Genes (168): E4F1, PITX3, DLX3, NFIC, FOXD1, OTX2, PAX5, NR4A2, POU2F1, CREB1, ZIC1, NFYA, HENMT1, HMX1, ESR2, KLF7, FOXC1, EHF, SF1, HOXB13, MAFB, HNF1A, NKX1-1, MAFK, ETS1, SPDEF, ELF3, STAT1, TP53, SOX1, CTCF, TEAD1, MYF5, RXRA, TBX5, GSC, NKX2-1, HOXA7, ONECUT1, SPI1, PPARA, NRF1, POU4F3, JUN, PAX7, DBX2, ESR1, EBF1, NR1H3, ZBTB18, ATF3, ASCL2, JDP2, YY1, HOXA3, CDX2, HOXB4, NFE2, POU3F2, RFX1, BACH1, ITGAL, HOXC9, ZNF513, FOSB, PLAU, FOXD3, RREB1, NR1H4, JUND, PITX1, PDX1, OTX1, MNX1, ATF4, ATF6, ARID3A, BARX1, EGR1, DLX2, TCF12, CUX1, ZNF143, PKNOX1, ZEB1, HOXA9, LHX3, TCF3, PATZ1, PRRX1, RAB40B, MEIS2, ZBTB14, HOXB7, ELF2, NR5A1, JUNB, MEF2A, HSF1, PAX6, ELF1, RBPJ, HOXA13, PBX1, HOXD8, HOXB3, NKX6-1, HOXA5, HOXB8, ARNT, NKX3-1, MSX2, ELK1, PRRX2, ISX, PHOX2A, BARHL1, NR6A1, TAL1, EN1, GATA1, HERPUD1, RORA, ISL2, HNF4A, NOBOX, LHX8, VAX2, SP1, BACH2, FEV, TFAP4, RARA, ESRRA, SP4, ETV7, REST, MYC, MAF, PPARG, E2F1, TFAP2A, RUNX2, NHLH1, CEBPD, BSX, FOXJ2, POU6F1, LHX4, GABPA, VSX2, FOS, IRF1, FOXA1, LMO2, ATF1, GBX1, SRF, SOAT1, INSM1, DMBX1, GFI1, BARX2, GUCY2D, POU3F4, FOXK1, CRX, TGIF1
Column: mmc4.xlsx-Transcription_factor-Analysis_Transcription_factor

Genes (87): NUDC, NAE1, GANAB, PLOD2, HSPA5, MAT2A, GOPC, EEF2, ACTBL2, PUF60, ACLY, PPP2R2A, RNH1, DDX1, ACTA1, KRT81, PPP2CA, DSG1, TPM2, MYL2, KRT75, DHX15, KRTAP2-1, KRT33B, YWHAZ, SERBP1, KHDRBS1, XRCC5, GART, HSPA1B, SNX1, KRT85, TGM1, KRT82, BAZ2B, TNNC2, NHERF2, DUSP23, PISD, KRT36, CCT3, GGCT, MYL3, TRAP1, SFPQ, YWHAQ, CARS1, MCM5, RPL4, YWHAE, DDX5, DDX17, PPP2R1A, CKM, RBM33, CA3, PDCD4, PABPC1, VCP, KRT80, LRRC15, HSPH1, LANCL2, GMPS, VDAC2, KRTAP11-1, MYL11, TPM4, YWHAG, KRT13, LGALS7, SNX27, LANCL1, CCT7, SMARCA1, SDHA, EIF4B, KRT83, PIP, PARP1, CCDC87, KRT33A, MYL1, KRT38, RPS21, PTPN3, KRT3
Column: mmc3.xlsx-Dataset_CYT1-Name_of_dataset_CYT1; mmc3.xlsx-Dataset_CYT1-Unnamed_3
Caption: cellular processes, including glycolysis, translation regulation, cytoskeleton organization, and nucleic acid metabolism (Figure 3B; **Tables S3**)  Table S3. Function groups of the proteins identified as CYT1 domain partners

Genes (161): GFI1, JUN, HNF4A, ZBTB18, HOXA7, ESRRA, RAB40B, TEAD1, RORA, EBF1, ETS1, CDX2, NRF1, ITGAL, NOBOX, GATA1, DBX1, HENMT1, PRRX1, YY1, HOXC9, RARA, SPI1, PAX4, ATF3, PITX1, ETV7, ONECUT1, NFE2, CREB1, NR1H4, DBX2, E2F1, RFX1, REST, RXRA, MYF5, ZNF143, TBX5, HOXB8, NR1H3, POU3F3, RREB1, PBX1, NFIC, NR5A1, TCF3, ASCL2, CTCF, EGR1, POU6F1, HOXA5, HMX1, HOXD8, ZEB1, POU3F4, HNF1A, RUNX1, GBX2, MSX2, POU4F3, INSM1, ZBTB14, NR4A2, ELK1, FOS, HOXA13, NHLH1, HOXB3, FOSB, HOXA9, NR5A2, JDP2, JUND, ARNT, BARX1, HERPUD1, NR6A1, CRX, MSX1, PDX1, TFAP2A, ELF1, FOXA1, KLF7, BARX2, BARHL1, GBX1, NFYA, LHX4, ZNF513, RUNX2, BSX, TGIF1, ATF1, MAFK, POU3F2, BACH2, MEF2A, HOXC6, PPARA, ESR1, FOXD3, JUNB, ESR2, GABPA, SOAT1, DLX3, EN1, MYC, GUCY2D, HOXB9, SF1, SP1, IRF1, LHX3, STAT1, SOX1, MAFB, SPDEF, ISL2, CUX1, SRF, VSX2, HOXB13, SP4, HOXD10, PLAU, ATF6, FOXK1, NANOG, OTX1, POU2F1, TCF12, PRRX2, HOXB4, TAL1, MAF, LHX8, OTX2, ELF2, HOXB7, HOXA3, BACH1, FEV, ARID3A, NKX2-1, ISX, ATF4, PAX6, EHF, MEIS2, RBPJ, NKX6-1, LMO2, GLI1, HSF1, ELF3, ZIC1, TFAP4, PPARG
Column: mmc3.xlsx-Transcription_factor-Analysis_Transcription_factor

Paper: PMC7972933
